Source: Rummagene, which extracts columns of genes from supplementary tables. Genes are given as human symbols even where the study used another organism, and not in the table's order.

Genes (8): FAT3, KMT2D, MUC16, MUC4, PTEN, SYNE1, TP53, TTN
Column: fimmu-12-650491.nxml--Gene
Caption: FAT3 showed a significantly lower expression trend (logFC=-4.52, P=0.0036) in the high TMB group (**Table 1**)  Analysis of differential expression of 8 genes between high and low TMB groupsTTNPTENSYNE1MUC4FAT3MUC16TP53KMT2D

Paper: PMC8097167
